Source: Rummagene, which extracts columns of genes from supplementary tables. Genes are given as human symbols even where the study used another organism, and not in the table's order.

Genes (26): RACK1, ACE, GNB1, FLNA, NCF1, PLA2G4A, PYGL, NR5A2, TLR2, MMP2, NCF2, CDC20, SHMT2, PNP, TOP2A, NRP1, CENPE, GUSB, TAP1, MMP9, SPARC, NEDD4, KIF11, PLK1, EZH2, EXO1
Column: v1.xml-Table_1-Unnamed_0

Paper: PMC7919753
